Paper: PMC5348347
Gene lists read by software from the paper's tables and supplementary files (Rummagene). Names were converted to human gene symbols, whatever the organism studied; row order is not kept.

Column: oncotarget-07-80664-s004.xlsx-Hoja1-Unnamed_3
Caption: identified as having differential DNA methylation levels between diagnosis and relapse is shown in **Supplementary Table S4**
Genes (53): OR2W3 TDRD6 GRB10 KRTAP13-3 CENPH KIR3DL2 NLRP13 RBM45 PKD1L2 CMTM6 HACD4 DST ZAR1L IL18RAP HADHB MMP13 DET1 GFM2 PARP12 FHL5 FBH1 ALDH9A1 OR10A5 GARIN4 BRDT ATAT1 SLC2A10 SUN3 SH3GL1 SCD5 SEC63 C1orf56 RNF151 ENPP6 AARS1 TMEM67 STIM2 LRIG2 FURIN NIBAN1 SLC13A4 ZNF90 DCAF4L1 RPS2 TCF12 ATP2A3 OR2A4 C2orf42 DNASE1L2 ZNF493 H1-7 SLC30A8 CHAF1A

Column: oncotarget-07-80664-s004.xlsx-Hoja1-Unnamed_5
Caption: identified as having differential DNA methylation levels between diagnosis and relapse is shown in **Supplementary Table S4**
Genes (12): APOF FBXL20 PCDHGA7 TRIML2 RIPOR2 RAB27A ATP6V0D2 OTC OR2W3 HNRNPCL1 PCDHB4 UTS2B

Column: oncotarget-07-80664-s004.xlsx-Hoja1-Unnamed_7
Caption: identified as having differential DNA methylation levels between diagnosis and relapse is shown in **Supplementary Table S4**
Genes (5): HNRNPCL1 PRAMEF14 PCDHB4 FBXL20 OTC

Column: oncotarget-07-80664-s003.xlsx-Hoja1-Unnamed_0
Caption: with associated DMRs. The full list of DMRs with associated genes is presented in **Supplementary Table S3**
Genes (409): OR2A42 ELFN2 RNF123 MAD1L1 CCDC106 TNK2 THRA CEP170B RET ZNF526 CER1 ARHGEF10 INTS3 BBS1 FOXG1 CTDSPL MBD3 PUF60 CLEC2L BPIFB4 ATP6V0C ARHGAP45 MOB3C UCN ISLR2 FAM219A PPP1R12B PRKCSH AFF3 LRRC27 ANKAR LAMC2 ZFP36L1 TAAR5 PPP2R3B TSBP1 TMEM97 SNRPN RUNX1 CYTH3 SOX10 SDF4 SGSH SETD1B IGFN1 CARD16 TMEM150B AKAP5 CIRBP POTEM MAP3K19 ATXN7 RBM24 NSUN5 TXNIP EPS8L2 KCNJ4 EHMT1 CEP68 TMEM175 FNIP1 PKD1 COLQ ZNF408 TPPP NPTX2 EIF3G TP53I3 FUT4 KCTD1 CCNL2 ANKRD30BL CKMT1A SLCO4A1 PI4KB SPRR1A TMUB1 ZP2 APCDD1L SYNJ2 LMF1 NADK OR56A3 IRX2 EN1 PPP1R3F SHANK2 PTOV1 XAB2 KCTD5 FSD1 ARID3A ANGEL1 TP53BP1 HS3ST3B1 OGFOD2 GFUS TRIL FAT4 TEX19 H1-3 ZNF746 AJAP1 SSU72 FOXJ3 ZGPAT SLC25A24 ITGB7 ATAD3B CRACR2B GABBR1 FOXRED2 BANP NCOR2 ZNF112 PCGF3 DOT1L SESN3 HSPA6 BRD1 KIF17 NOL3 PANX3 KLF13 PNPLA6 OR4M1 NAV1 FRMPD1 OR52M1 TRAPPC9 CRY2 MYO9A ZBTB7A MRPL23 SYNGR3 WNT9A ERRFI1 ULBP1 CLCN7 EFNB3 TMEM250 TPO SCYL1 NHLH2 DCDC1 OVOL1 BOLL CAPN6 ZNF768 TWIST1 KEAP1 CACNG2 DND1 DIDO1 PXDN HPS6 LOC100288966 GOLGA8B CHST6 AGRN CLIC4 SLAIN1 ZNF385A NFATC1 IL9R MTA1 SERPINA10 TCF3 TIMM44 GSE1 KCNQ1 ATP9B MAEA RUNX3 CA11 MED16 FYN SOX11 RTEL1 KATNAL2 CDH6 AMPD2 ART3 BMPR2 GNA11 FBXL6 MOB3A TMEM132D PLEC POM121C ST8SIA4 C1orf159 NKX3-2 ZNF777 MPZL1 SLX4 PITX1 AP3D1 RNF39 YWHAQ CACNA2D4 BRSK1 PRDM1 TAF4 EPSTI1 FLYWCH2 ADAMTSL5 MEX3B CDC37 GLI3 CPT1A ATP6V1C2 MRPL16 MAP2K2 FOXC2 HINT3 ROR2 HK1 KYAT3 CPEB1 PLK5 POU6F1 SND1 A1BG MYOD1 AKAP8 KLHL14 PAX9 WDR97 TACR1 TERT SNX32 PTGIS ARFGAP1 SLC25A10 CD7 ORAI1 CYP2W1 TAS1R3 SLC16A3 OC90 PHC2 KCNE4 PAQR8 PCDHB10 PCDHB5 CST8 FAM120B C8orf82 MST1 EPHA10 CSNK1G2 ASB3 GLT1D1 SHROOM1 GAB4 LHX5 MPPED2 SHC2 ELAVL3 TGFBR1 ZNF24 MAST1 SLC30A7 IRS1 SLC29A4 TEX29 RAI1 STUB1 TNFSF18 GNG7 PCDHGA1 SIRT7 IRX1 ZNF740 MAF1 MMP16 PPIP5K1 FOXE1 TMEM88 QTRT1 C3 GRIN3A VOPP1 CHAT SH2D4B SLC9A4 METAP1 KRTAP4-7 CCDC196 MYO1F LSP1 CDX2 AURKAIP1 FZD2 CLEC16A TUBA1B CAMKK1 GPRC5B ATP8B4 DNAJB6 CD53 ARHGAP39 ZNF213 TNRC6C ZNF433 HEXD ARHGEF4 SLC25A6 DCHS2 ZNF710 PLIN3 PTBP1 TRIM47 MIDN ITGA4 EIF2S1 ANKRD9 DOCK10 AASS SH2D1A SOWAHA ISCA2 ACTR3B LRRC45 MGAT3 GPT MAPK8IP3 SPRED2 CHPT1 TOP1MT SLC75A1 OVOL3 DMWD RIMBP2 DSC2 SMARCA4 SIPA1 NRN1L EVX1 TIPE1 PTDSS2 OR1J2 FCGR2A ANKRD24 PIP5K1C GNAS DLGAP2 HPS4 MARVELD3 ATXN1 NDUFS7 SYCE3 HGS HSPA2 JPH3 PAPLN INPP5D ZNF624 IGSF9 CD82 AP4S1 BSG GDI1 NCLN FRS3 AXIN1 LIPI LYN ASH2L RAI14 SORL1 PLG FAM53C GRK2 RGS19 ZNF324 ATAD3A NRAP LYSMD2 SBNO2 SECTM1 CPXCR1 ISLR IQSEC1 KNTC1 SGTA NAPRT DNAAF5 RORA TBCEL SPTY2D1 ACRV1 CAPN15 ADPRHL1 NELFB SERPINF2 GATA2 LONP1 LRRFIP2 PPAN TEX12 SNED1 AP2A2 DUS3L PI16 HERC2 COL6A2 CPNE3
